Paper: PMC4558863
Source: Rummagene, which extracts columns of genes from supplementary tables. Genes are given as human symbols even where the study used another organism, and not in the table's order.

Column: supp_evv146_Supp_Tables.xlsx-Table_S1-Unnamed_6
Caption: Supplementary Data
Genes (54): FOXG1, LMO3, POU3F2, MEIS2, ADK, TFAP2A, SNX10, OPA1, SOX6, ZNF503, PPP2R2D, SP8, ZNF423, HIC1, GSX2, SH3GL2, ZEB2, OTX1, LHX1, POLA1, SOX2, ETV1, TCF12, GBX2, NEK7, AUTS2, NFIA, ST3GAL5, FOXP2, CRHBP, SP3, IRX4, ABRAXAS1, HHIP, GPR85, UNCX, PITX2, LMO1, SMAD2, NR2F1, POU2F1, FGF13, ZNF521, DPYD, DACH1, BCL11B, EBF3, BCL11A, SOX11, TFAP2B, GLI3, CADPS, ATP9B, EMX2

Column: supp_evv146_Supp_Tables.xlsx-Table_S5-Unnamed_1
Caption: Supplementary Data
Genes (50): GDNF, TBX1, RUNX1, IGF1, SCRN1, ERCC1, IGFBP1, ERBB4, PAX2, SP1, LYN, SHH, OSBPL3, TLNRD1, LAPTM4B, KCNS3, CDK6, NOTCH1, MATN2, MYL1, MYC, GDF5, GLI2, MYBL2, CCN4, GHSR, SOX9, GATA1, BMP4, RND3, BCL2, CBX1, AR, ITGB3, NFE2L2, SGPL1, WT1, FOXP1, INHBA, LHX1, COL1A2, SRC, PTPRT, PEX2, PTCH1, WIPF2, NTF3, PDE1A, MYOG, NF1
